Paper: PMC3175163
Gene lists read by software from the paper's tables and supplementary files (Rummagene). Names were converted to human gene symbols, whatever the organism studied; row order is not kept.

Column: 1471-2199-12-36.nxml--Gene; 1471-2199-12-36.nxml--gene; 1471-2199-12-36.nxml--gene_1; 1471-2199-12-36.nxml--gene_2; 1471-2199-12-36.nxml--Gene_symbol
Caption: polypeptide, ACACA (Acetyl-CoA carboxylase), RPS26 (Ribosomal protein S26), B2M (Beta-2 microglobulin), MDH1 (Malate dehydrogenase), LOC**7**  Tested candidate reference genesRPS18YWHAZACACARPS26B2MMDH1LOC780524RPL19ATP5G2GAPDHCYP1A1ACTBRPL13ARPLP0SDHAYWHAB
Genes (15): CYP1A1, RPL19, RPS18, RPS26, SDHA, YWHAZ, MDH1, YWHAB, B2M, RPLP0, ACTB, ACACA, ATP5MC2, RPL13A, GAPDH

Column: 1471-2199-12-36.nxml--Unnamed_1
Genes (6): B2M, SDHA, RPL19, RPS18, RPS26, MDH1

Column: 1471-2199-12-36.nxml--Unnamed_2
Genes (6): B2M, ACTB, MDH1, RPS26, SDHA, RPL19

Column: 1471-2199-12-36.nxml--Unnamed_3
Genes (6): YWHAB, SDHA, ACTB, B2M, RPL19, MDH1
